Gene lists read by software from the paper's tables and supplementary files (Rummagene). Names were converted to human gene symbols, whatever the organism studied; row order is not kept.

Genes (16): METTL3, LOXL2, HLA-C, LRP1, SGK1, ANGPTL4, MAP1B, FURIN, ETS1, NR2F1, SLC2A1, LIF, HLA-A, IRAK1, TLR4, VEGFC
Column: DataSheet_1.docx-0-Genes
Caption: FTO were all decreased in primary RPE cells of experimental autoimmune uveitis (EAU) mice (**Supplementary Figure 1**)  Click here for additional data file

Genes (9): SGK1, ETS1, NR2F1, METTL3, TLR4, GAPDH, ANGPTL4, TJP1, MAP1B
Column: DataSheet_1.docx-1-Antibody
Caption: FTO were all decreased in primary RPE cells of experimental autoimmune uveitis (EAU) mice (**Supplementary Figure 1**)  Click here for additional data file

Paper: PMC9351451
